Paper: PMC8940899
Source: Rummagene, which extracts columns of genes from supplementary tables. Genes are given as human symbols even where the study used another organism, and not in the table's order.

Column: 41419_2022_4709_MOESM2_ESM.xls-tDeg-Symbol
Caption: After being washed three times, the membranes were incubated in blotting-grade blocker (Bio-Rad) for **1**  SUPPLEMENT rna seq TABLE
Genes (294): TIMP3, PTPN14, TRABD2A, AOPEP, NOG, OSGIN1, MYC, CCN1, PCDHB9, CIMAP1B, GPR15, SLC2A1, EFNB1, SCART1, ENOSF1, CCDC194, BAMBI, A4GALT, CCDC152, HOXB9, ITGA9, ATF3, KRT14, DNASE1, HSPB8, NEK5, TNFRSF12A, COTL1, LY6D, ACTB, VMAC, MXD4, LZTS2, TECPR1, KLF2, LMOD1, RADIL, DUSP7, MAP1LC3B, TMEM52, FKBP5, MTA3, CPPED1, CBR4, LSM10, HTR7, SPON1, SNTB1, LYPD3, SASS6, FXYD4, NELFB, DNAJC17, INHBB, OAF, CHST13, LPXN, RPL27, ARL2BP, YWHAH, ACOT11, LAP3, TACSTD2, DUSP5, MMP7, SUSD2, FOXQ1, ALOX15, PON3, LYZ, DKK1, KCTD5, DNAJB1, RPS29, TMEM63A, GAL3ST4, RPS20, HOXC11, LTBP3, DDHD2, NFE2L3, KNDC1, CYB5R4, HOXB4, ERBB3, REV3L, ANKFN1, TICAM1, CALHM5, CDC42EP4, TRIB3, FZR1, TVP23C, MCM6, HLA-DQB1, CALR, SCG2, BLVRB, FAM149A, UNC13D, ADIRF, VSIR, FSCN1, TMEM120B, GJB3, HTR1D, UVSSA, LMF1, ABCC3, DUSP9, FKBP4, RIPK4, KRT6B, SBDS, PSD4, NEK8, SMAD3, TBC1D8, CYSTM1, NUAK2, KLRC3, ELFN2, CDA, NR2F1, ATXN7L1, FZD1, MB21D2, CYSRT1, WNT7A, KRT6A, HCN2, GLDN, FSTL3, CLDN9, CNTNAP3, WNT3A, KLRC2, FAM43A, BCL7C, AHR, FJX1, WFDC2, FOXC1, SIAH2, SPATA9, MYL9, ARL4C, MYH9, RPP25, MN1, TMT1A, SRXN1, ACP7, SOX4, PYGB, RANGAP1, KCTD12, RWDD2B, MEX3A, CYP51A1, AKAP12, PODXL2, RNF213, IFI44L, INTU, DOCK5, SLC39A3, GPR39, CLIC4, ULBP3, RBM43, RPL37, PRR7, MICA, ATF7IP2, IDNK, LDB1, TFAP2C, IFIT2, TIGAR, DNTTIP1, YRDC, GPATCH8, SOX8, PYROXD2, SYNE2, MAML3, MORN1, RNF182, SLC35F3, TMC6, TM4SF1, SERPINB5, ANKRD23, KCNMB4, ACP6, ID2, SHB, PLEK2, EFNB2, SCD, RABL2B, ANXA3, RRAS, TNS4, CPOX, LRG1, NTN5, MMP20, SERP1, HOXA7, F3, CAV2, HES2, MYADM, RTN4RL1, INF2, SNAI1, ZBED2, SNX33, APOBEC3F, TMEM201, ACBD3, LOC102723996, MAP1A, GAL, ARNT2, FOS, ESAM, ATP6V1A, NOCT, SERPINA5, ICAM1, RNF223, RTN4R, NOVA2, CCDC34, LRRC59, RAB3B, STXBP2, PALLD, LASP1NB, CLDND1, TSPYL4, KCNA7, SLC7A6OS, RHOBTB3, CCND1, RAET1L, KRT8, TMEM67, BDKRB2, S100A10, LDLR, EHD4, NES, EHD2, TCTA, LURAP1, MOB3B, HBEGF, ZNF500, EID3, PPP1R15A, TNFRSF13C, CCN2, RHOB, FGFBP1, GDF11, SNAI2, OPA3, S100A11, JUN, MICAL2, PRR20G, ARC, H2BC21, RHOF, LAMP3, STC1, GPRC5A, TCF7L2, RPL31, EMP1, PDGFRL, SERPINE1, PPP1R3E, LAMC2, HSPA5, HLA-DPB1, DEPP1, SLC2A3, DNAJB11, MACF1
